Paper: PMC11912066
Source: Rummagene, which extracts columns of genes from supplementary tables. Genes are given as human symbols even where the study used another organism, and not in the table's order.

Column: tcr-14-02-930.nxml-Table_1-Target
Genes (8): ANO6, DAB2, KLF2, LIMCH1, NEDD9, SGCB, SIAH2, SPINT1

Column: tcr-14-02-930.nxml-Table_2-Gene
Genes (23): ANO6, CAB39L, CD248, DAB2, ERRFI1, EZR, FOLR2, FZD7, GSN, HOXC13, IL1R1, KLF2, LIMCH1, NDRG2, NEDD9, PDLIM4, PLTP, RNASE1, SGCB, SIAH2, SORBS1, SPINT1, TBC1D4
